Paper: PMC7923649
Gene lists read by software from the paper's tables and supplementary files (Rummagene). Names were converted to human gene symbols, whatever the organism studied; row order is not kept.

Column: 12885_2021_7911_MOESM1_ESM.docx-0-Gene
Caption: with p value <= 0.05 in cox tests by the R package ‘survival’ (Table **S1**)  Additional file 1: Table S1. A total of 436 differentially expressed genes were identified. Figure S1. PPI network inferred by STRING using 436 differentially expressed immune genes with p.value < 0.05 in cox test. Hub genes were identified by cytoscape. Shown is cluster1 with 31 genes. Figure S2. Mutation landscape of 436 target genes (top50) in 569 tumors. Figure S3. The coefficients for the genes retained in model 4. Table S2. The list of coefficients for genes retained in model 4. Figure S4. Identification of an immune signature predicting prognosis risk of patients in LUAD using each models (A1,B1,C1: A cutoff of risk factor for modle 1, modle 2, modle 3; A2,B2,C2: Survival analysis of the training dataset for modle 1, modle 2, modle 3; A3,B3,C3: Survival analysis in the testing data for modle 1, modle 2, modle 3). Figure S5. Relationships between the risk score and CD8+ T cell markers. Figure S6. Relationships between the risk score and CD4+ T cell markers. Figure S7. Relationships between the risk score and B cell markers. Figure S8. Relationships between the risk score and dendritic cell markers
Genes (433): NOXA1, GIMAP8, CLNK, POC1A, CDK1, CCT3, F12, POSTN, PRR11, TACC3, PDGFB, VCAN, MELTF, KCNJ15, STEAP2, PMAIP1, CASS4, RAB3B, TMT1A, TCN1, FCRL5, GIMAP6, S100P, SRPK1, ITGA2, CKAP4, CADM1, TUBA1C, HAS1, HEATR1, MAOB, ECT2, PAK1, DSG2, PIK3R1, LY86, ART4, RORA, CAT, PERP, CD83, NCKAP1L, CD300LG, AURKB, IER3, AFF3, SORBS3, EVI2B, FERMT2, IL12B, IL3RA, SMAD9, MAP3K8, HPGDS, PFKP, MET, CBX7, CD207, MIF, TNFRSF17, PGM5, KCNAB2, NLRP2, PLK4, F10, ERO1A, ADGRE3, ACTL6A, CD79A, CCNE1, CD160, IL11RA, DAPK2, LEFTY2, RSPH9, ZWILCH, PITX1, SIDT2, TPI1, MC1R, VIPR1, SIGLEC11, PTGR1, PCNA, SIX1, HMGA1, GPR65, AMIGO1, CIB2, CYP26C1, LMNB1, CEACAM21, IL34, CLEC12A, LPL, SEMA4B, C6, CCL20, RAET1G, PRKDC, C1QTNF7, HSPE1, BIK, PCDHGA1, RIMS2, CDH15, CDC14A, BRCA1, CD52, PPFIBP1, FKBP4, ESPL1, BLM, MRPL15, MKI67, FBLN5, CD33, RACGAP1, PKP3, MS4A8, CFTR, CCNB2, NRAP, AQP4, CD69, IGSF10, LATS2, COL4A3, SLFNL1, ASPH, ROBO2, CDC25A, MS4A7, CTSV, TNFSF12, FBP1, TNFSF13, SLA, MS4A2, NELL2, AIMP2, ALOXE3, CDA, TWIST1, KL, ALDH2, RAB5IF, KNSTRN, SLC14A1, GPR17, IGSF9B, ADA, SLCO4C1, PLA2G1B, NFASC, SLC5A9, MFNG, ABCC2, PCDH15, IGFBP3, TM6SF1, ATIC, ANGPTL4, GPC3, CDH24, SEC11C, RASGRF1, ADAMTS8, COL1A2, CDH17, ACAN, CD300LF, DDIT4, APBB1, PAFAH1B3, TNFSF11, WNT3A, DUOX1, FCRL2, FANCD2, TESMIN, SPOCK2, IL33, RTN1, ARC, COL28A1, INCENP, DRAM1, ITIH4, MYEOV, ACHE, LST1, SRM, CCNL2, TPX2, HPRT1, MVB12B, HMMR, LARGE2, TREML1, FSCN1, FKBP3, MRPS24, LDHA, ACKR1, SSR4, MSX2, NUSAP1, DCBLD2, LIMS2, PCDH7, ANOS1, CAMP, PTGDS, CLDN2, VEGFD, IL11, PRKCH, PCSK9, MFAP4, MST1, SNRPE, MNDA, ALOX15, FGF10, NGEF, COL27A1, IZUMO1, FERMT1, LY6K, GREM1, TUBA4A, LSAMP, CTLA4, COL6A6, DPP4, COL9A2, SPOCK1, FLRT1, COL7A1, PRKCE, NEIL3, DLC1, FANCB, HNF4A, PKP2, CCT6A, LILRA1, NFATC1, SFRP5, DSP, LCP1, TLR10, BIRC5, TSLP, PHKA1, SESN1, CACNB4, KYNU, IL7R, PTPRO, ACP5, ACTN2, CBX3, MUC16, CBFA2T3, SFXN1, SCUBE1, GPI, SEMA7A, C11orf21, GCLM, SLC7A5, NLRC4, FANCA, HELLS, MAD2L1, LTC4S, DOK2, GIMAP7, HABP2, CENPK, RS1, KLF10, BTG2, HSPD1, MCM7, CX3CR1, FGFR2, HAPLN2, CD37, LOXL2, FGR, COL13A1, PTPRH, SCARF1, SDK1, GAP43, JAML, NFKBIZ, MDFI, PRC1, HLF, DSC1, B3GALNT1, MAMDC2, S1PR4, FCN1, NRROS, OAS1, MRPL3, WASF1, ENO1, CD302, FURIN, TROAP, C8B, CD1A, SLC5A4, EXO1, SCGB1A1, F2RL1, TXNRD1, BRCA2, TPBG, CD101, A2M, SFTPD, DLEC1, EGR2, GRIK2, CDK5R1, UPK1B, SMOC1, CRTAM, CA4, ADRB1, LPXN, ADRB2, WASF3, RAPGEF4, CNTN6, CMTM5, BCL2L10, ADAM12, RASGRP2, TCF21, NEDD9, ADRA1A, ANLN, KCNK5, KRT18, MRPS12, EPB41L5, IGF2BP3, TSPAN32, NME1, MUSK, BTK, PCDH11X, CPXM1, SLC6A8, WFIKKN2, COL1A1, LIFR, BZW2, GATA2, VSIG2, PTX3, PPIF, SEPTIN4, C7, KPNA2, FAT1, GRK1, DOCK4, TOP2A, IL20RB, SLC15A2, CTSG, RASGRP4, AGER, ARHGEF6, CEACAM8, RAB11FIP1, PABPC1, SNRPA1, COL11A1, PRAM1, HAVCR1, CKAP2, PTGFRN, EREG, ITGAL, BUB1B, CPA3, FGD3, SULT1A1, MAL, EFNB2, FEN1, CD27, RAB27B, LRIG3, CLDN18, ICAM4, ITGB4, DOCK8, PTHLH, BTN1A1, SEC61G, P2RX1, BUB1, P2RY14, ERCC6L, ETV5, DNASE1, P2RY12, EDN3, IL5RA, HASPIN, SEMA3A, COL5A1, FANCI, SH3BP5, DNASE1L3, SFTPA2, H2BC5, ALOX5AP, GDF15, NT5E, FKBP6, HVCN1

Column: 12885_2021_7911_MOESM1_ESM.docx-1-gene_var
Genes (33): KLF10, PTGFRN, IZUMO1, EFNB2, CCL20, CAMP, CCNL2, SLC7A5, GATA2, FERMT2, P2RX1, SFXN1, HAPLN2, PFKP, LY6K, FKBP3, FLRT1, PKP2, WFIKKN2, CCT6A, COL27A1, FKBP6, ITIH4, PCSK9, SSR4, CDH17, SMAD9, TSLP, ADGRE3, PTPRH, NLRP2, DDIT4, UPK1B
